Paper: PMC9239743
Gene lists read by software from the paper's tables and supplementary files (Rummagene). Names were converted to human gene symbols, whatever the organism studied; row order is not kept.

Column: supplementary_table_1_ddab368.xlsx-Haplotype_Analysis-Unnamed_14
Caption: of homozygosity (652 kb) that was common to all patients and was also haploidentical (**Supplementary Material, Table S1**)  Click here for additional data file
Genes (7): PLAGL1 ZC2HC1B STX11 UTRN PHACTR2 SF3B5 LTV1
